Paper: PMC3785105
Gene lists read by software from the paper's tables and supplementary files (Rummagene). Names were converted to human gene symbols, whatever the organism studied; row order is not kept.

Column: NIHMS458938-supplement-1.xls-Supplemental_table_3-Unnamed_4
Caption: for association with P-values < 10−3, including three distinct regions with P-values < 10−4 (**Supplementary Table 2**)
Genes (18): ADCY7, AGPAT3, AIRE, B3GNT2, CFAP410, COMMD1, DNMT3L, GATD3, HEATR3, NOD2, PEX13, PFKL, PWP2, REL, SNX20, TRAPPC10, TRPM2, ZNF423
